Source: Rummagene, which extracts columns of genes from supplementary tables. Genes are given as human symbols even where the study used another organism, and not in the table's order.

Genes (508): SH3KBP1, CPEB3, LIN28A, RUNX1T1, SLC5A6, SIK1, KIAA0930, NUP43, MYEF2, KLF13, CADM1, CNTRL, ETNK1, TRIP12, CHIC1, TBL1XR1, CLSPN, BEND4, SEC24A, SBNO1, CPEB2, SUZ12, NR6A1, HAPSTR1, SPOCK2, SMAD2, B4GALT1, STX6, TRPS1, ACVR2A, POLR2D, DDX6, CHST1, BCL2, RDX, SCOC, ZBTB4, ERBB4, UQCRFS1, KRAS, COPZ1, CYP1B1, TIAM1, STXBP1, CEP135, YOD1, CDK16, CKAP5, TEF, LFNG, PIP4P1, GABARAPL1, KIF3B, KCNJ2, STOX2, USP37, WEE1, PHACTR4, ZBTB20, MCOLN2, AMMECR1L, ESR1, CNNM2, MIDN, SALL3, NFAT5, WIPI2, OSBPL9, IGF1, KATNAL1, CLOCK, CSNK1G3, SEMA4C, OTUD3, PISD, CDC25A, ABL2, MIEF1, PER2, AMOTL1, STMN1, CAPZA2, ATXN1L, PLK2, ATXN7L3B, TP53INP1, RAP1B, GNAI3, LIN28B, SMCR8, SPTLC3, LSM11, CAB39, RGS3, HIGD1A, ATXN7L1, EIF4G2, ARID1A, CPEB4, YAP1, SERTAD3, ATXN1, PANK3, CDC42SE2, APPL1, KANSL1, CDC37L1, FNDC3A, NEURL1B, PBX2, ZBTB34, FAT3, C5orf24, ARID1B, CARM1, HNRNPA3, HIPK2, ANKRD46, ZSWIM6, TENT4B, C11orf24, BCL2L11, MORC2, PNISR, TRAK2, ANKRD40, FIGN, SLC8A1, SLAIN2, FNIP1, TRIM71, GPAT4, SLC2A3, TLE4, PRMT2IP, BTG2, PPP2R2A, BCL3, PPARGC1A, BMPR2, NKAP, ZNF200, MAPK10, CLDN12, IGF2BP3, SGK3, ZFYVE1, HMBOX1, RNF38, UHMK1, PMEPA1, CDC34, CDC42, STT3B, FOXP4, PAG1, ROR1, NF2, IGF1R, HAT1, CDK6, RAB40C, MRS2, PHKA1, TMEM64, RNF4, ZBTB10, E2F2, FOXO1, CBX5, IL13, BCL7A, CALU, ZNRF3, AFF1, EIF5A2, LIMD2, LRATD2, GNB4, DAB2IP, GLYR1, ETS1, MDM4, EVI5, PHLPP2, LAMC1, KCNC4, RPS6KA3, SUV39H1, VCAN, ITPRID2, TMEM170A, TGFBR1, NR4A3, SMG7, SRPRA, GDI2, ZMYND11, PPIF, RAB9B, CHEK1, PEG10, ZNF704, MAX, QKI, BCL11B, ARPC5, RNF138, ARID3A, DMXL1, TRAM1, RBBP6, MXD1, EDN1, SYT1, IGF2BP1, ACTN4, HNRNPA1, PCGF3, PCDH10, C19orf47, SLC25A32, STX3, SLC10A7, EDC3, NFIB, DMTF1, RPL15, TET2, RNF44, FAM20C, E2F3, TMED5, POGZ, IMPDH1, TMF1, CHD9, ZDHHC7, G3BP2, BBC3, PPP1R37, NHLRC3, SMC1A, TXLNA, IKZF2, NUP50, PIK3R1, GOLGA8J, BAZ2A, POLR3D, PRKAR2A, CDC27, CREBRF, SOCS5, RAB5B, YIPF4, NME4, LPIN1, SCD, MSI2, PSPC1, NR2C2, LPCAT1, EPHA4, PLEKHA8, FUT4, PIK3CA, TLE3, DICER1, DENND4B, CRLF3, SLX4, PTPRD, AP1S1, SUCO, SPRYD4, ESRP1, STAT3, SLC67A2, NKIRAS2, SUMO2, CUL2, ARID3B, TNFSF9, SEMA6D, RYBP, TAOK1, DOCK3, NDFIP1, KLHL15, BCAT1, SMARCAD1, SF1, IGDCC4, CAPZB, DHX57, AFF4, SLC25A22, MIB1, PDGFB, NUFIP2, NAA25, INSIG1, LCOR, ZNF566, BZW1, BACH1, CCDC88C, ZFP36L1, EMC10, ZMAT3, PACS2, DNAJB12, DDX3X, SNCG, BRWD1, STARD13, POU2F1, RANBP2, UBE2V1, FGF2, ZNF652, CCNT1, LRIG2, HIF1AN, CPA4, ATG9A, WNK3, KIT, FMR1, ITGB3, PDE12, USF2, CCND1, SESN3, MED14, SMURF1, GATA6, ZNF106, SOX11, HOXA10, ZBTB5, MAP2K3, PHTF2, SOCS6, UGCG, TSC1, UBN2, EML1, ARHGEF26, UGGT1, RAD23B, DYRK2, AGO1, CCR7, TSC22D2, ASPNAT, USP28, AKT3, E2F7, SOCS1, BEND3, SREK1, TXLNG, VCF1, CDV3, GSE1, WBP4, PPP1R15B, RPS6KA5, CCNT2, PLAGL2, GSKIP, LRRFIP2, PCMTD1, NSMAF, ACER2, THBS1, SALL1, MIA3, HMGA2, OGT, BTLA, SYNJ1, ARHGDIA, PBX3, BMF, TBC1D1, PPIB, CCNYL1, CREB3L2, C1orf21, MMGT1, TSPAN14, LONRF1, NRAS, RRN3, RAB21, MBD2, C21orf91, SHOC2, RORA, FBXO28, ACTMAP, DRAM2, LIFR, MTUS1, ENTPD7, PCDHAC1, CCNE1, ADIPOR2, TENT4A, H3-3B, SON, RLIM, CRY2, GJA1, STRN, ZFYVE16, ELOVL6, NF1, USP47, ATL2, ANP32E, BCL2L2, DYNLL2, MYLIP, DUS2, PRELID2, AURKA, MBNL3, PSMD7, ANKRD33B, TUSC2, ATXN7, DCAF7, ZFYVE9, CSF1R, TRAF6, SLC25A36, ZNF385A, ATP7A, UBE4A, ERO1A, RBFOX2, DSC2, KREMEN1, PDZD8, ANLN, ARF1, BCL2L1, CNEP1R1, SLC12A5, ATP2A2, GRAMD1B, SLK, FBXL20, FOXK1, PURB, TNPO1, EDEM3, PTPRJ, DHX33, SPTLC1, CREB1, RIMOC1, NAP1L1, PCDHA3, SPATA2, MECP2, DVL3, GRPEL2, SURF4, TGFBR3, PANK1, PPP6C, SLMAP, FKBP15, TRIM32, KIF5B, SZRD1, AKAP10, TSPYL2, ZNF644, CDKN1A, CDS2, CDH5, GOLGA3, CBX6, ATP13A3, RAB3B, ELL2, YTHDC1, HECW2, SDHD, PDP2, ELK4, ZDHHC9, RRM2, INO80D, LHFPL2, ARFGEF1, RAB11FIP4, PLXND1, MKNK2, HYCC2, CDK8, PEDS1-UBE2V1
Column: IJC-152-932-s003.xlsx-Table_S3-genesymbol; IJC-152-932-s003.xlsx-Table_S4-Genes_targeted_by_32_DE_c-miRs
Caption: S1, Supplementary materials and methods and Supplementary file S1, Table S1 and Supplementary file **S2**  File S2. Supporting Information  Click here for additional data file

Genes (208): GNAI3, PIK3R1, EIF5A2, IL13, CRY2, USP37, CUL2, PTPRD, SMURF1, MKNK2, CDKN1A, IGF1R, CCNT2, ZNF385A, FIGN, CREB3L2, G3BP2, QKI, CPEB4, RORA, CADM1, APPL1, BTG2, DMTF1, TRIM32, ARID3A, TGFBR1, EDN1, RAB11FIP4, AURKA, ATXN7, TGFBR3, TET2, DYRK2, FOXK1, MDM4, KRAS, SALL1, BMPR2, ETS1, RBFOX2, ZMAT3, NSMAF, ACER2, ARHGDIA, CPEB3, CSNK1G3, PHKA1, RYBP, BCL2L2, TRAM1, CCNE1, CSF1R, BCAT1, CCND1, BCL2, E2F2, BCL2L11, PAG1, BCL11B, LIFR, MAX, RAB40C, E2F3, MORC2, PRKAR2A, STX3, TIAM1, SOCS1, DAB2IP, USP47, TMF1, ERBB4, SEMA4C, DHX33, MAP2K3, RANBP2, HIPK2, KLF13, NAP1L1, NF2, UBE2V1, INO80D, SF1, SUV39H1, PPIF, PSPC1, PPARGC1A, EIF4G2, YIPF4, ZMYND11, RDX, SGK3, TNPO1, SOCS6, YAP1, PSMD7, NF1, ARHGEF26, CREB1, ESR1, B4GALT1, OTUD3, TRAF6, RNF4, PACS2, SOX11, TP53INP1, PLK2, CDC25A, MBD2, PHACTR4, SIK1, HMGA2, IGF2BP3, HMBOX1, AKT3, RPS6KA3, FMR1, TRIP12, SHOC2, DVL3, STMN1, IGF2BP1, TENT4B, TUSC2, PIK3CA, CARM1, E2F7, ZFP36L1, TSPYL2, EVI5, RPS6KA5, ARID1B, CPEB2, PPP6C, TXLNG, SERTAD3, CLOCK, TSC1, USP28, GATA6, RUNX1T1, CCNT1, PDGFB, NFIB, MAPK10, IGF1, TXLNA, BCL3, CLSPN, ACTN4, HIGD1A, FOXO1, NUP50, MECP2, SMAD2, HNRNPA1, RAD23B, CHEK1, ROR1, ZFYVE9, RLIM, PTPRJ, RBBP6, BCL7A, ARID1A, WNK3, TLE4, MED14, STRN, CDK8, CRLF3, SEMA6D, DDX3X, CDC34, CDH5, NUP43, POU2F1, FGF2, SOCS5, KIT, TBL1XR1, STAT3, ATXN1, ACVR2A, SON, UHMK1, OGT, NRAS, PER2, BCL2L1, CYP1B1, CBX5, CDK6, TRIM71, TLE3, BMF, DNAJB12, TAOK1, NKAP, CAB39, PDZD8, YOD1, FAM20C, THBS1, ZBTB4, CDK16
Column: IJC-152-932-s003.xlsx-Table_S8-Gene
Caption: S1, Supplementary materials and methods and Supplementary file S1, Table S1 and Supplementary file **S2**  File S2. Supporting Information  Click here for additional data file

Genes (113): IGF1R, THBS1, BCL2, CCNT2, CAB39, STAT3, FGF2, CDKN1A, MAPK10, RUNX1T1, ZFYVE1, MKNK2, NF1, CYP1B1, NRAS, BMF, GNB4, ABL2, CPEB3, SMAD2, MAP2K3, MDM4, PHLPP2, BBC3, APPL1, CSF1R, RAB5B, PPARGC1A, CCNE1, NR4A3, TGFBR1, KIT, CDK6, ELK4, RRM2, CHEK1, CPEB4, AFF1, ATG9A, PCGF3, KRAS, BCL2L1, RPS6KA3, EDN1, SCD, CDC27, LAMC1, IGF2BP1, TIAM1, SMCR8, DICER1, GNAI3, GABARAPL1, SMARCAD1, CPEB2, CREB3L2, FOXO1, E2F2, DDX3X, SOCS6, IGF1, ADIPOR2, ERBB4, MAX, BCL2L2, PBX3, PDGFB, DVL3, ETS1, TBC1D1, HOXA10, SESN3, TAOK1, PLK2, CDC42, AURKA, SOCS5, STMN1, CARM1, E2F3, H3-3B, ZMAT3, SGK3, RAP1B, IL13, TRIM71, AKT3, LIFR, CUL2, PIK3CA, CCND1, RPS6KA5, ACVR2A, CDC25A, TRAF6, HIPK2, WIPI2, SOCS1, PER2, TSC1, PIK3R1, ZFP36L1, ITGB3, BCL2L11, BCL11B, RDX, ESR1, BMPR2, HMGA2, CCNT1, SHOC2, PPP2R2A, CREB1
Column: IJC-152-932-s003.xlsx-Table_S12-Gene
Caption: S1, Supplementary materials and methods and Supplementary file S1, Table S1 and Supplementary file **S2**  File S2. Supporting Information  Click here for additional data file

Paper: PMC10092425
